Paper: PMC12509402 (part 3 of 5)
Gene lists read by software from the paper's tables and supplementary files (Rummagene). Names were converted to human gene symbols, whatever the organism studied; row order is not kept.

Column: 12974_2025_3543_MOESM8_ESM.xlsx-Cluster_4-gene
Genes (1398): CD63, SUZ12, RPA1, ADAM23, CD58, ST3GAL3, BRI3BP, NDUFA11, CPAP, OSBPL3, NOP56, CANX, RCN2, CMC2, HSPE1, SRP14, APOBEC3D, SRGN, HAT1, HNRNPLL, TMX1, RNF168, DUT, MAPK1, RBM17, LRRC8A, ALYREF, PRDX4, PSMB9, COPE, HSD17B10, LMO4, AKIRIN2, SPC25, CKAP2L, CHRAC1, AIM2, GPR153, RAD51B, TMUB1, DCTN3, TMEM181, BRD7, HMGA1, RNF149, HYCC1, KIF15, ZNG1A, GAK, PFN1, CLN6, HBQ1, NR3C1, SPINK2, SRM, CDCA8, ATP2A3, NDUFS8, PDAP1, DRAP1, ASF1B, PRR5L, IRF3, S100A6, UBE2A, UBB, PCDH1, MT1E, STARD7, MAST2, ADGRG1, LPP, GZMH, KLF3, SAP18, RRM2, WWOX, BCL7B, ATP1B3, PPP1R14B, ARPC2, PHF19, AMZ2, F2R, LPGAT1, SUPT16H, KLRF1, ITGB3BP, TMSB4X, PARP1, ATP5MG, EIF5A, LSM2, SNIP1, RAD18, RAB11A, WDR1, RTF1, AURKAIP1, SEC61G, UCKL1, LSM4, NIBAN1, NXT1, DIAPH3, MCM3, CCDC167, LRRC8C, PTS, RTN3, DPM2, PSIP1, ITGB1BP1, CSGALNACT2, BUB3, PLAAT3, DPY30, ARL2, TTC3, MCMBP, LSM5, TUBA4A, RNF167, MT2A, TAPBPL, CEP57L1, STARD3NL, PDE4A, AP2S1, RGS19, BRIP1, HTATSF1, ABHD12, ANKRD39, BCAP29, SAE1, PBRM1, WNK1, LAMP1, VDAC2, SFR1, CLECL1, CDC45, CSTB, EBP, HNRNPA3, ASPM, HIVEP3, HDAC3, EPS15, CCP110, PAGR1, RNASEH2C, TXNDC17, GRK5, NDUFA6, CENPW, TAF7, NAPA, ODC1, SRRM1, NDUFA1, PDE3B, PRMT2, LMF2, ABCA1, IL7, PSMA2, PSMB6, EED, TMEM208, S100A10, ANP32E, LAGE3, PTPRA, SLC29A1, GNLY, ADRM1, ILF2, CENPB, CD2, RBM15, SAR1A, NDUFB8, IFI16, TPM4, PRELID1, IL10RB, MYL6, TAP1, FAM13A, LGALS3BP, KATNBL1, OTULIN, UQCC3, DNAJC1, NHP2, OSBPL8, UBR7, GK, UBE2I, ARF6, CST7, NONO, FGFBP2, NDUFB1, MTHFD2, CD6, CAPZB, RAC1, COMMD1, CTDNEP1, SPN, FLII, POC1A, TMEM147, TK1, PANK2, FANCA, PASK, PICALM, EFHD2, MATK, DTD1, SPCS3, NHSL2, CENPM, TRAPPC6A, UBE2V1, MRPL41, SH2D2A, LIN54, LRR1, DDOST, YWHAE, LIG1, TXN, MYO5A, PHB1, GNA13, NPTN, B4GALT1, SLC2A4RG, ATP6V0B, RGS1, PSMC2, ISG15, FANCI, ATL3, SLCO4C1, RBBP7, IKBIP, PSMG2, ARHGDIA, TOMM6, SERPINB1, SSRP1, DDX11, PLEKHG3, PARP2, PLK4, JAKMIP2, PDLIM7, COMTD1, TRAK2, NKG7, ADCY9, MRPL51, RGS9, UQCC2, PSMA5, RBM8A, GLIPR1, TUBB4B, RASGEF1A, TPM3, SAC3D1, CPLANE1, RFWD3, CD44, CMIP, ATP5PD, IFI6, STX2, PTPRJ, DCPS, UQCR11, ARAP2, HNRNPF, BRK1, PAFAH2, TPRKB, DCTPP1, NUDC, TXNRD1, BLM, ABHD17A, CYRIB, PSMC1, PPIA, UBE2L3, ZGRF1, IER3IP1, ARL2BP, CDCA4, CCNE2, NDUFB9, CDK5RAP2, SLC6A6, ANTXR2, ZBTB38, PRDX3, CD226, PTPMT1, RAC2, TCF19, COX14, PA2G4, HMGB3, DYNC2I2, VIM, PRKCA, SLIRP, ADAM12, NDC80, SP100, PSMD13, MCM5, CIP2A, SMARCB1, CCL5, INTS7, NDUFS6, MACROD1, KLRD1, GOLIM4, SH2D1A, ITM2A, PRKCH, CD74, GLRX3, EIF4A1, STAG1, SPECC1L, TSPAN32, NDUFA12, MCRIP1, IFI27L2, RASSF1, FAM111A, IQGAP1, CX3CR1, BHLHE40, CDC6, SET, OSBPL11, FLNA, RPA3, RRP7A, UFD1, C2CD3, BUD31, NCAPG, ARPC5L, APOBEC3H, NHERF1, NDUFA2, PIK3R1, DNMT1, APOBEC3C, SYTL3, PSMA6, SAMD1, U2AF1, USP18, COX5A, TADA3, HSPA8, MAPRE1, ARL3, POLR2F, DTL, TNFRSF1B, ATOX1, RPS27L, ORC1, RALY, CALR, ABHD17B, TPR, TTLL5, COX17, CCNA2, ATP5PF, FABP5, TPI1, ELOVL5, DSTN, HSBP1, CENPO, POLQ, STIL, GMNN, MTLN, HMGB1, NDUFA5, RAD51AP1, SRI, CHCHD3, ATP5IF1, FDPS, NDUFA13, HIRIP3, STK39, VDAC1, PKM, PKMYT1, NMI, PPP1R12A, GK5, DOCK2, CEP152, CBX5, ZMAT2, PPIH, MEGF9, NDUFB7, SQLE, SRGAP2, FOXN2, SNRNP25, TIMP1, NDUFC2, GLUD1, MND1, GALNT3, FAM89B, CD3G, AGTRAP, DBI, KLF12, CIT, DDX39A, KLF6, SNRPD1, SLA2, ANXA2, ATP6V1F, OXSR1, ZWILCH, KIAA1328, SNTB1, RFC1, LGALS3, RAD51, MTPN, IL18, ZNF438, NDUFB10, AKT1, SRPK1, DEGS1, SYNE1, VEGFB, ENPP4, STX4, THRAP3, NARS1, GINS2, LRRFIP1, RNF144A, RER1, NUP205, SNRPD2, IRAG2, DSN1, TPD52, GNAQ, HP1BP3, AP1M1, ARL6IP1, SLCO3A1, TRIOBP, CHD9, OST4, CMAS, CIAO2A, GSTP1, TGFB1, PTPRCAP, VCL, SNF8, SERPINA1, LRRC42, RABAC1, FIBP, SPCS2, STMN1, GMPS, KLRG1, SF3B6, E2F3, AGPS, SLF1, ATP5MC1, SCN2A, TLN1, BLOC1S1, POLD3, ITGB2, PAXX, COX7B, ASCC3, CYC1, PSME2, POLR2L, MGME1, BSG, CDCA5, RECQL, CIB1, GAS7, GZMM, ASB8, CORO1A, SNU13, YBX1, BOLA2B, GET3, AK3, NENF, SRSF2, HPRT1, ACTN4, SNTB2, COPS8, EIF5B, FNDC3B, CBLB, CTSC, VMA22, ITGAL, ANAPC11, HPSE, LIN9, LMNB2, AKR7A2, ATP5F1D, NELFE, TMEM14C, BUB1B, SRP9, EML4, USP1, MSH2, TMCO1, TMX4, SREK1IP1, EMC3, GPN3, SMC1A, SRSF3, ZNF367, BAX, SLF2, RFC5, PPP1CA, E2F1, PMAIP1, NDUFB2, RB1, SLC25A24, MAP4, TTK, RBBP8, NUSAP1, TSPO, MRPS15, PRP4K, COPS3, IFT88, DNAJC9, EXOG, TPST2, UBC, SPAG9, ZNF672, BOLA3, LPXN, BLVRB, PMVK, SSNA1, ACP1, CISD3, PARK7, RAD50, TOX2, H2AZ1, PET100, AFAP1L2, PTTG1, ATP5MC3, ALOX5AP, CACNA1B, PAFAH1B3, PRDM1, CLEC2D, GTSE1, PBX3, CENPN, KEAP1, BRCA1, TAF15, D2HGDH, PDZD11, PSENEN, CRIP1, HSP90AA1, MTMR12, MELK, CENPX, PAXIP1, ST8SIA1, FOCAD, MRPL20, DOP1A, NCAPD2, YEATS4, SNRPG, ZCRB1, VRK1, H2AC20, FAM111B, CENPP, CYRIA, ATP6V0E1, HDAC1, HELLS, IDH2, MARCHF2, CD109, GSDMD, AHI1, HNRNPR, XRCC6, ATP5MJ, RIF1, HMGN2, ARF5, DNAJC15, SETBP1, NUF2, TMSB15B, RRM1, PSMB8, TACC1, ALMS1, PSMD8, AKIP1, PRR5, QKI, HIP1, SAMD3, NSMCE2, NAGK, PFKL, GUK1, SELENOT, MZT2B, NFATC2IP, RAB8A, APOBEC3G, ACER3, RNASEH2A, IQGAP2, TMEM219, RNPS1, RAD51C, MRPS27, TESC, TNFSF4, STRN, PRIM2, GLCCI1, EID1, NR4A2, S100A11, APBB2, POLA2, ACTR3, CLIC5, POLE4, TCEA1, NTAN1, ELOB, NCAPH2, FKBP5, CEBPB, NSUN5, EBNA1BP2, HNRNPA2B1, RGS3, PARPBP, HOPX, OLA1, NEDD8, TMSB10, CEP192, BRCA2, CIAO2B, ATP5F1E, DDX60, SLBP, UBE2C, HDGF, HMGN1, MRPL13, AURKB, RHNO1, ACTG1, USP28, AGPAT4, SH3BP1, HEBP2, SMC6, DCXR, AKR1A1, MEA1, PTBP3, LBR, VASP, PTBP1, YWHAB, SCCPDH, BIRC5, POLR3K, LIN52, COX6C, SLC3A2, CCDC34, CSF1, MCM10, RAB4A, TPGS2, HNRNPUL1, SMIM3, DEK, UQCRC1, NUP155, RBPMS, ATP13A3, S100A4, ZFYVE21, TCIRG1, SNRPE, VDAC3, NUCB2, NDUFC1, NUP210, PRKAR1A, XRCC5, MYL12B, POLD2, PSMD1, PDIA3, LAP3, MAGOHB, BAZ1B, PRDX6, SIK3, SSH1, NCR3, PPP1R18, PPIG, CHAF1A, UCHL5, B3GLCT, POLA1, ORAI1, RNPEPL1, RBM3, MICU2, ETV7, PNPLA6, CDK2AP1, RHOA, GNB2, TMEM154, PPP2R2B, OXCT1, PLP2, CD151, BTG3, PLCG2, SPOPL, ENY2, PIN1, NDUFAB1, PTPN22, ATP1A1, IPO9, PCNA, MSH6, TMEM106A, LSM7, CLIC4, ZYX, ARHGAP11A, PCMT1, ANXA6, DIABLO, SH3BGRL3, GAPDH, FAS, UBAC1, BCL2A1, GLIPR2, COX8A, ZBP1, MYO9A, HAUS4, TOP2A, PGP, MYO1F, DONSON, RUNX3, BANF1, TNFSF12, MXD3, GDE1, TRAPPC4, RDX, LSM8, MZT1, KNL1, TENT5C, ANXA5, SEPTIN7, SNRPF, PSMB2, DTYMK, AP1S1, NCAPG2, GMCL1, ORC6, SLC20A1, CENPC, SF3B2, SNX3, MKI67, RAP1B, MADD, PPM1G, ACOT7, GRN, NAA38, PTPN1, TRAPPC1, GTF3C6, PDS5B, ARL6IP6, THOC6, LNPK, IDI1, TMEM258, SYTL2, GNG2, TMEM9B, SYNE2, ATP5MK, DPM3, UBAP2, CSPP1, TBX21, HNRNPA0, RAD21, BMP2K, TACC3, GNG5, KATNAL1, FSD1L, CNIH4, POLE3, LAMTOR2, GADD45GIP1, FBXW7, SPTSSA, FN3KRP, PSMA1, GLTP, DHRS7, ANXA1, NME1, MLEC, TNFAIP3, CTDSPL2, UBE2S, WDHD1, IAH1, PTMA, CLSPN, PRIM1, ATXN1, SKAP2, BCAP31, SH3RF1, SOD1, MOB2, PSMA7, HMGXB4, CFDP1, CENPK, HNRNPAB, SERF2, ARF1, TYMS, RAD23A, HACD4, CHCHD1, ATAD2, KNTC1, FAM50A, YWHAZ, KIF22, TUBA1A, AP1S2, TRNAU1AP, CRY1, NUDT1, MT1M, SPATS2L, MCU, EZR, ARHGAP26, PSMD4, CEP128, ZWINT, HINT2, NSD2, SLC71A2, UQCRQ, LMNB1, SMC2, FKBP1A, CTSA, MCM8, KIF20B, PIN4, SLC25A4, GNAI3, SIK2, MAPK8, APMAP, CPNE4, RNASEH2B, UHRF1, CBX3, DERA, ATP9B, EIF4EBP1, ATG3, RPS6KA5, MYBL2, TMEM50A, FKBP2, TRA2B, STK3, MCM7, MRPS14, AHNAK, PPIB, GNAI2, CLEC12A, UBL5, RFC4, FLYWCH2, LSP1, NDUFB11, YWHAH, GADD45A, JUND, VOPP1, PXN, RTTN, EMB, CKS1B, TRIAP1, INPP4A, FKBP8, TUBA1B, EIF4A3, PACSIN2, ATP5MF, TMEM14A, RRAS2, RPN1, ARPP19, DIAPH1, ATP2B4, SPC24, RFC3, TMEM109, BCL7C, PCLAF, ACTB, NUCLEOLIN, ISCA1, MYADM, RABGAP1L, MRPL23, RGCC, CEP295, FTH1, FEN1, UCP2, ABI3, LCP1, CENPF, TBCB, SLAMF6, COPRS, DDB2, MAD2L2, PRADC1, VPS29, CDC5L, RAB1B, KLHL2, PSMA4, DLGAP5, POLE, DPYSL2, FBXO5, SARNP, ARPC3, SKA2, KIF11, SLC11A1, GFI1, UBE2Q2, TEX30, SNRPB, SIRT2, OPTN, NUTF2, SSBP4, REEP5, STX10, PSMD2, TALDO1, COXFA4, ACAT2, CMA1, CPD, KLRK1, EDF1, CFL1, CTSW, PSMB3, NUP93, RTN4, PLEKHA5, APAF1, HNRNPD, MSN, RAP1GAP2, XPO1, GHITM, ATP5ME, TMEM59, BARD1, ABCF1, TNFRSF18, POMP, CKLF, CSNK2B, ID2, SRSF10, FOXRED1, MGST3, HNRNPU, CASP8AP2, ENO1, DIAPH2, NRM, HCST, WBP11, RAD54L, GPR141, FADS1, TMPO, POLH, MRPS16, MAZ, RABL6, CDT1, GGH, NASP, HBA1, DNAI3, IL10RA, GPS2, MRPL52, JTB, URI1, RAPGEF2, PCYT2, CNST, RAB27A, NCAPD3, MCM2, DDX46, VMA21, DNAJC21, MTFR2, RPN2, ANP32B, BRD9, ELF2, SYT11, COMT, PARP8, CAPNS1, ARRB2, GZMB, NDUFB4, JAKMIP1, P4HB, AP2M1, PDLIM1, TUBB, ATAD5, APRT, STAT4, IMMT, UBXN2B, SEPTIN11, SEC11C, COX19, PRC1, TSPAN5, SLX1A, INPP5D, SEPTIN2, ING2, SEM1, CAP1, CFAP299, PHC2, DYNLT1, POLE2, MRPL57, GAB3, TXNL4A, CDKN3, TSPAN2, UBE2T, CDC34, PSMB1, MYO1G, TMTC2, SMC3, EMP3, SDHD, LAMP3, NME4, STK10, PSMC4, YPEL1, ERGIC2, CKS2, DYNLL1, RCC2, DAPK2, CD84, B2M, CKAP5, RHOC, PFKP, CENPE, RSRC1, PSMD14, GABARAP, CCDC88A, BST2, KIFC1, MPHOSPH9, EZH2, SPIDR, PI4K2B, ATR, CEMIP2, BABAM2, SCP2, CDK1, NAA10, DENND1B, LCLAT1, CENPH, H2AX, KIAA0040, EEIG2, WEE1, ZRANB3, MAGOH, TAGLN2, SH3BP5, TMEM230, PSMC3, RANBP1, CYCS, NDUFS7, TMA7, OAZ1, SRSF7, PPP3CA, CLTB, DYNLRB1, GINS1, HEG1, GPX4, TPX2, TOMM5, AGFG2, PHACTR2, DOCK5, PRDX1, KIF4A, RAN, NBEAL2, ANKRD9, CDK2AP2, TMEM160, STUB1, SUMO2, ZFYVE28, RORA, H1-3, ACYP1, ZDHHC12, ILF3, ATP5PO, RAP2A, TUBGCP3, ROMO1, GMFG, PCBP1, SASS6, LSM3, MGST2, MDH2, GGT1, SLC4A7, RHEB, CLTA, NDUFB6, SLC39A1, TOPBP1, FAF1, MIS18BP1, RBX1, NEK7, SEPHS2, ARPC5, SNRPA, DAD1, FNTA, CTPS1, GALNT10, CALM1, FRY, FOXM1, OSTF1, SNX5, WDR76, HERC1, JPT1, MRPL34, SNRPD3, ABCB10, NFKBIB, DERL1, PITPNC1, CDC7, ATXN7L1, SUMO3, KIF13B, PHPT1, USP37, LARP7, MCOLN2, CENPU, SMC4, RBBP4, CD52, IL2RG, ARPC1B, NFIL3, EMC7, ULK2, FANCC, DDHD1, YWHAQ, CAPN2, COPS9, QTMAN, PREX1, ADA, PYCARD, CCDC124, RFC2, PIK3R5, ETFB, MCM6, ACAP3, TFDP1, PPDPF, CDK4, MTHFD1, CEP78, CLEC2B, DNAJC8, AIDA, CENPT, PLEK, NUCKS1, CD8A, ORC3, RPA2, PRF1, KIF1B, CWC15, MIS18A, POLR2I, ZEB2, CERKL, NDUFA3, TTF2, SDF2L1, LDHA, THY1, ADIPOR2, PRKDC, COX6B1, RBL1, WDR62, PDCL3, RAPGEF1, ARPC4, CALM3, CAST, HMGB2, TRIM37, NDUFA7, MTBP, PDCD5, POM121C, MACROH2A1, CALM2, ATP2B1, COX20, POLR2K, ERH, CISD2, PCNT, SIVA1, TGFBR3, MAPRE2, PPP1R12B, TFDP2, SLX4IP, SLK, CAPZA1, NT5DC1, IL12RB2, CCDC12, MMS22L, FOXD1, CHEK1, KAT2B, SLC25A5, DYNLL2, PFDN6, MANF, MPC2, FANCL, FAR1, TIPIN, BZW1, DBF4, FUT8, LMAN2, MCM4, SH3KBP1, HLCS, DMAC1, ACSL5, RAB5C

Column: 12974_2025_3543_MOESM8_ESM.xlsx-Cluster_5-gene
Genes (517): NDUFA12, RTF2, MACROH2A1, GABARAP, SERBP1, SEPTIN7, BZW1, PSMA3, NAA38, CAPZB, RNASET2, RPL8, POLR2L, GLUD1, ARF6, IER2, PFDN2, NDUFA7, CCNQ, MTPN, PDLIM2, CFL1, EEF1E1, MRPL11, YBX1, ITGAL, SPCS1, HNRNPR, GZMB, LSM3, SH3BP1, RAB11A, NDUFA11, TXNL1, HSPE1, SASH3, PA2G4, HSP90AA1, RNF5, RPS4Y2, CD3D, RPL22L1, DDX39A, WDR1, ATP5PB, UQCRQ, BLOC1S2, MRPL47, SOD2, GPX4, IQGAP1, COMT, PSMD4, TCP1, FKBP1A, MYDGF, PTPMT1, ATG12, EIF4A3, MRPS9, UQCR11, HINT1, HSP90B1, CUTA, ATP5F1B, GAPDH, SH3BGRL3, ZNHIT1, DBNL, CHCHD10, DNAJA1, LAP3, LSP1, VDAC1, SQSTM1, PSMG2, MRPL52, TMED9, IFI27L2, RALY, ATP1A1, PSMA6, DPY30, LSM5, OAZ1, VBP1, BCL7C, ZCRB1, EIF3I, SEC11A, S100A4, ATG3, SLC25A3, HMGN2, PSMA1, TMEM50A, CD63, FKBP8, AIP, CBX3, NDUFA9, HSPD1, GPRIN3, NDUFA5, CFAP36, DYNLT1, TACC1, LFNG, HYPK, EIF4G2, ANXA6, COA3, HSPA5, ENSA, MBD2, PKM, ATP5MF, CYRIB, CCT3, SNX3, HINT2, C1QBP, DNAJC1, RNPEPL1, HAX1, RBX1, CDKN2D, GUK1, MRPL13, TUFM, EID1, RAD21, GTF2H5, RHEB, VIM, DAZAP1, HPRT1, VAMP5, CCT8, CORO1A, DYNLRB1, ITGB2, SPCS2, SDHB, RAB5C, STUB1, TNFAIP3, CCDC12, COX14, HMGN1, PAGR1, CSK, ICAM3, COPZ1, H1-3, MTDH, S100A10, MRPL23, PCNP, HOPX, CIB1, ARPC4, HNRNPA3, RBFA, RPA2, RAC1, ARPC3, CFAP299, POLR2D, SF3B2, DUSP1, VPS29, POLR1H, MPST, TALDO1, CLEC2B, MRPL38, MRPL17, NKG7, ATP5PD, PSMC5, EMC6, NDUFB11, VASP, MRPS16, ERH, PFKL, ABHD17A, U2AF1, PLAAT4, SUPT4H1, NDUFB5, PDCD5, LSM10, YWHAE, SMIM7, MAGOH, DAD1, LMAN1, ALDOA, UBE2I, LSM6, MRPS18A, NME2, PSMB4, EXOSC6, TLN1, REL, GLRX3, ARL6IP1, MYO1F, CAMLG, TOPBP1, ANAPC11, PDAP1, CDC37, ADRM1, TRAPPC1, LRPAP1, PPDPF, NMI, TMEM160, MRPL34, SELENOK, PSMC1, CST7, ARHGDIB, CSTB, UBC, KLHDC3, PPP1R14B, ATP6V1F, TRAPPC5, CMC1, COX17, PSENEN, RPS9, POLR2H, NDUFB2, B2M, MRPS18C, RABAC1, CMC2, PMPCB, PFDN6, GSTK1, HDAC1, SFT2D1, EIF6, CALM2, NDUFS2, CDV3, RAC2, PPA1, SEC11C, DIABLO, SUCLG1, LSM8, TRAPPC4, DESI2, ATP5F1A, CCT5, NME4, RPLP0, GNAI2, TLR9, NDUFAB1, CACYBP, UQCC3, TMSB10, ARPC1B, NDUFV1, IER3IP1, ACTG1, ENO1, DEK, SCAND1, CLTB, HNRNPUL2, SRSF9, GADD45GIP1, BUB3, H2AZ1, PLEKHJ1, NDUFA13, CCDC85B, PSMA7, GHITM, EEF1B2, PTP4A2, PLP2, MRPS25, FTL, TMEM59, ATOX1, MRPL33, DCTN2, ELOB, PPM1G, SSBP4, UBL5, HIKESHI, MRPL20, TMA7, MGST3, CNIH4, PRMT1, NDUFB4, HNRNPM, MDH1, GTF2A2, RER1, SF3B6, HNRNPD, SERPINB1, PPP4C, TAF10, SDF2, HAT1, GZMK, MRPS12, PGLS, HMGB2, UFC1, MRPS26, PNKD, NUCKS1, GZMA, ANP32A, CKLF, COX20, PTPRJ, SSBP1, GZMH, NME3, EEF1AKMT2, S1PR4, PRDX6, RPL7A, MYO1G, NDUFC1, UBE2L3, MRPL32, BCL7B, LAMTOR2, RPN2, SNRPD2, GABARAPL2, WDR83OS, SRP19, S100A11, SLC3A2, NDUFA8, RHOG, SPCS3, MT2A, SHISA5, PDCD6, IRF1, RPL3, RILPL2, PRDX5, HNRNPK, EIF4E2, ARPC2, ROMO1, TMEM14B, NTAN1, SERP1, AURKAIP1, ELOC, CDC26, POLR2F, GNG2, GLIPR2, RRM1, CCT7, CTSA, SRSF2, SNRPB, SRSF1, MAPRE1, SET, NT5C, PRKAR1A, PHF5A, STMN1, SERPINB9, FERMT3, TMSB4X, SRP9, PSMB8, PUF60, SF3B5, AKR1A1, YWHAQ, ORAI1, DDRGK1, WASHC3, UBE2N, FIS1, SRSF7, HDGF, PSMA5, APOL2, H1-10, BST2, XRCC5, TACC3, IFI27, GLIPR1, GSDMD, HNRNPAB, SLC25A5, ARL5A, ATP5F1C, SEC61G, SNU13, MFNG, PFN1, ARAP2, EMC7, CD52, PSTPIP1, TUBA1B, ATP5PF, PPIB, PAXX, ENY2, OSTF1, PPIH, CARD16, GMFG, PLGRKT, CHCHD1, SMC3, PPP1R18, ATP5MC1, YWHAH, PIH1D1, RPN1, CD81, SELPLG, CCT2, CALM1, POLR1D, FAM32A, ARHGAP26, TMPO, SLC25A4, TMEM147, IL10RA, UBE2L6, NOP10, BLOC1S1, SSB, TMBIM6, TAP1, RPS6KA1, TMEM230, ARL6IP4, CCDC69, SRSF3, TKT, BSG, MSN, TENT5C, RORA, MXD4, RNF7, TMEM219, LAMTOR1, STRAP, PCBP1, SNRPE, SEM1, DSTN, SDF4, ABRACL, UBB, USP1, TNFRSF1B, GNLY, TMEM14C, CARHSP1, LAMTOR4, RPS2, NCBP2, NDUFB7, FKBP3, TIMM17A, LAT, AP1S1, PSMD13, ARF1, TXN2, VCP, MAZ, UBE2M, EDF1, VRK1, HSPA8, NDUFAF3, BID, MRPS15, COPS5, LBR, AIM2, ANAPC13, XRCC6, PSMB9, CWC15, NUDC, ACTR3, NASP, RBBP7, POLE4

Column: 12974_2025_3543_MOESM8_ESM.xlsx-Cluster_6-gene
Genes (633): TNRC6B, KANSL1, REPS1, SOS1, ITK, TRIP12, ZMYM4, HERC4, ZFAND3, TUT4, PCED1B, PPP6R2, GIT2, TCF20, ATP11B, FLI1, ERC1, CLIP4, PCCA, PRKX, TNFRSF10D, RNF213, SLC7A6, TLK2, WIPF1, DOCK10, RNGTT, BLTP1, ARFGEF2, CUL3, USP37, PCM1, SETX, CERS6, TBC1D22A, PRKCA, ITPR2, ITSN2, CREBRF, SCML4, NR3C2, ST6GALNAC5, DOCK11, BCL2, CHST11, AP1G1, IGF1R, CDC42SE2, TET3, SMC5, MAP3K1, CAMK2D, ALPK1, BIRC6, VPS13D, WWP2, SBF2, TMEM131L, JMJD1C, PAN3, TTC17, PPP3CC, GMDS, TRPS1, DIP2B, HNRNPC, HERC6, BABAM2, MINDY3, GLG1, TBL1XR1, BPTF, PRKCH, SLC30A7, FNDC3A, CLASP2, OXR1, PECAM1, NSMCE2, RABGAP1L, ABCC1, ZNF609, PAG1, PITPNM2, GPRIN3, FRYL, ASXL2, ASH1L, SEPTIN6, FTO, SLC39A11, TCF12, ZHX2, EVA1C, DDX17, VTI1A, ARHGAP15, CTDSPL2, GNG2, VAV1, INTS6L, STRN3, RBM6, TBC1D5, UXS1, RREB1, ELMO1, LRCH3, SNX29, HERC1, THADA, CSNK1G1, CAMKMT, FOXK1, MAN2A1, PPARD, ATXN2, CAMK4, DOCK2, UBAC2, SMG6, SCFD2, LCOR, GRAP2, PSPC1, ANKRD28, HDAC4, MRTFA, NFATC3, ZMYND8, APP, FYB1, ADAM10, PATJ, SATB1, ACIN1, DNMT3A, UBE2E2, SORL1, IL6R, R3HDM2, AOPEP, ANKS1A, FAF1, DOCK8, LRIG1, RASA2, LMBR1, SNED1, RICTOR, STK24, ATF7IP, SEMA4D, CD6, MEMO1, TANGO6, SMYD3, MAP4K4, PTBP2, ARID2, MAML3, CLASP1, ITGA6, UBE3C, UVRAG, MDFIC, COG5, ABTB3, ATP8A1, NRROS, DENND6A, NRIP1, ATM, PDK1, LNPEP, FBXL20, MRTFB, QRICH1, LUC7L3, INPP5A, CUL5, TLK1, RABGAP1, TMCC1, EVL, STK38, DPP4, CYLD, CFAP92, RPRD2, AKT3, EPC2, CMIP, DGCR2, KDM2A, MALT1, PLEKHM3, NCOR1, PIK3CD, CD247, RNF125, ATRN, EFR3A, SRPK2, NUP214, ACAP2, HACE1, NSD1, FBXL17, ZZZ3, GRK5, PDS5A, BCAS3, STXBP5, FAM13B, ANKH, XYLT1, SSBP2, PDE7A, GLCE, RSF1, MACF1, NKTR, ATOSA, STAU2, SETD5, ME2, FYN, JAK1, CREBBP, ARHGEF7, GPATCH8, RB1CC1, SYNE3, UBR5, CYFIP2, P2RY8, ERN1, ZZEF1, TNFSF8, STAG1, KMT2A, PAFAH1B1, VPS54, PHF21A, PIAS1, ARID1A, RALGAPA2, SENP6, WWP1, MBP, FOXO1, USP25, CEP85L, ANKFY1, ARL15, RAPGEF1, CHD2, LEMD3, CDK17, HIPK2, MBTD1, DIS3L2, BRWD1, ADORA2B, IMMP2L, ZC3HAV1, TAF3, TRAPPC9, LSM14A, UBASH3B, RALGAPA1, SMG1, MON2, DDHD1, PRKCQ, RNF38, LCP2, TMEM131, PTPRC, CYTIP, ITPKB, SLC12A6, FOXN3, UBE2D2, LRBA, GRAMD1B, ARHGAP35, DNM3, MKLN1, SMARCC1, STIM2, VPS53, THEMIS, ARGLU1, CHD7, LDLRAD4, NRF1, BACH2, NCOA2, ARHGEF3, TBC1D1, CNOT2, KCNQ5, PCNX1, FNIP1, AVL9, EXOC6B, ANKRD17, PNISR, WAC, MARK3, POU2F1, SSH2, TRERF1, SORBS1, SKAP1, REV3L, HERC3, SPEN, SCAPER, FAM168A, DYRK1A, EIF2B3, SIPA1L1, TNRC6A, BTRC, MSI2, ERBIN, MAML2, ETV6, CTDP1, SPATA13, GAPVD1, MBD5, PLCG1, WDR33, RBM33, GARRE1, CAMK1D, CCM2, TRIM33, TGFBR2, AAK1, NCK2, BCL11B, ESYT2, TNFAIP8, CAB39, IPCEF1, ARHGAP1, CLSTN1, USP9X, ARIH1, ZFYVE9, AFF1, FANCC, SNRNP70, IKZF1, STAG2, TAOK1, AFG2A, PIAS2, TRIM44, INPP4A, NFATC2, TANC1, ARID1B, RASGRF2, DIAPH2, ZSWIM6, FNBP1, TASP1, MED13, ATRX, RBPMS, CD46, BRD4, MYCBP2, SMAD3, CCNY, CCDC91, NAP1L4, UBR1, FOXP1, BICRAL, ITGA4, RFTN1, MAP2K5, CDC14A, SCAF8, FARS2, PPP6R3, DYM, TXK, OGA, ATAD2B, MPP7, GNB1, EHMT1, CNOT6L, KANSL3, HELZ, NT5C2, OGT, DCAF5, SETD2, BBX, MECP2, IL6ST, LARP4B, EML4, ZMYM2, JARID2, HUWE1, PUM2, NAA25, UBE2K, EP300, ATP9B, CUX1, KIAA0319L, RETREG1, GOLM2, CBLB, STK10, SMAD2, KLHL6, TOX, CELF1, PPM1B, CCDC88C, HECTD1, PIK3R5, VPS13B, RIPOR2, ABI1, RNF111, ZEB1, EXOC6, TNRC6C, DIP2C, BTBD9, SUCLG2, TAOK3, ASAP1, FBXO34, SLC9A9, ARHGEF18, COP1, HIVEP2, TRAF3, EXOC4, PLCL1, PRRC2C, GPR155, PCNX2, TAB2, ANKRD12, MLLT3, ADNP, STIM1, STK4, PSME4, LYST, TESPA1, HMBOX1, RBMS1, CARD11, WDFY2, ST6GAL1, ZNF292, USP10, USP15, SLMAP, MAN1A1, ATXN7, ANKRD11, WDR7, WDR70, PHIP, MGAT5, GPR107, PRKAG2, TNPO3, ZNF827, PICALM, RHOH, RELCH, SFSWAP, AKAP13, DTNB, TNIK, PRKN, RASGRP1, FBXO11, ARMH3, MGAT4A, CA6, ZCCHC7, MLXIP, GTF2I, DMTF1, PTPN4, FAM117A, RHBDD1, CREB1, SPIDR, DLG1, KMT2E, GIGYF2, KAT6A, OSBPL9, GOLGA4, CDKAL1, KDM6A, PHF20, MPZL1, KLF12, GPHN, SCAF11, TENT2, SMCHD1, SAMTOR, ARB2A, USP47, FAM168B, ARFGEF1, PKN2, ABLIM1, PACS1, FCHSD2, RERE, ARID4B, SHLD1, USP9Y, ZNF638, PITPNC1, EPB41, CELF2, TSHZ2, KLHL5, DGKA, NIPBL, ANKRD44, EEA1, RUNX1, FKBP5, DTNBP1, RASA3, NUP98, FAM193A, RNF145, PLCL2, KLF7, MED13L, AFF3, MAP3K5, TRPM7, STAT5B, UTRN, CNOT1, SMARCA2, AKAP10, NSF, ITCH, STK39, SFMBT2, GSK3B, UTY, CDK13, RAF1, ZNF618, SIK3, MDM4, SRSF11, RASA1, SCAF4, FGD3, TAF1, SLC22A23, BMPR1B, SPPL3, ATP10A, WASF2, RFX3, UBR3, GATAD2B, KMT2C, PHC3, TMEM123, NUMB, CCND3, NBEA, KDM3B, DENND1A, PRKCB, SH3KBP1, BRAF, PUM1, CHD6, KDM4C, RCAN3, SLC38A1, ZNF407, NSD3, PLEKHG1, DENND5A, IQGAP2, AMBRA1, ZMYND11, CASP8, ZNF148, LEF1, PIP4K2A, ADAMTS17, PHF14, UBE2H, NCOA3, SPTBN1, RPTOR, MBNL1, ADD3, AKAP9, RAPGEF6, PRRC2B, USP34, RASSF3, CYTH1, PPP2R5C, ADD1, SND1, INPP4B

Column: 12974_2025_3543_MOESM8_ESM.xlsx-Cluster_7-gene
Genes (214): PPP1R12A, RAB27A, PDZD8, TESC, KLF6, RABGAP1L, FOXN2, STK10, CLECL1, RFX7, VOPP1, SEPTIN11, GLIPR2, ABHD17B, GOLIM4, PPP3CA, EPS15, ATXN1, GRK5, INPP4A, INPP5D, IQGAP2, ZEB2, IRAG2, ID2, LPIN1, PITPNC1, FNDC3B, HBA1, KLF12, TTC3, AHNAK, EFCC1, TNFRSF1B, ACTN4, MAP2K6, LPP, LRRC8C, CLEC2D, BABAM2, ARHGAP26, SH3BGRL3, SLAMF6, JAKMIP1, USP28, SSBP4, IL18, CD74, TC2N, TNFSF4, HERC1, PIK3R5, ARAP2, PICALM, ANTXR2, TPD52, BMP2K, CD96, DNAI3, NKG7, AGPAT4, CD84, CBLB, CEMIP2, TGFBR3, PDE3B, MADD, EFHD2, RAPGEF1, S100A10, HOPX, KLRB1, ZFP36L2, CST7, PREX1, RNF149, EMB, SRGAP2, ITGAL, GAB3, CLEC12A, HCST, FRY, CPD, ATP2B1, SLCO3A1, NCOA1, TSPAN2, STAT4, CLIC5, ANXA2, PPP1R12B, SLC4A7, SLA2, NIBAN1, KLRF1, TMTC2, PRKCH, GZMH, CMA1, SH3KBP1, EMP3, GPR141, DOCK2, SH2D2A, UCP2, CD48, ZYX, BST2, CCL5, KLRG1, ATP2B4, TGFB1, RASGEF1A, MAPRE2, RHOC, ATXN7L1, CX3CR1, YWHAZ, CEBPB, PLEKHG3, PRF1, FLNA, RAPGEF2, TRPS1, SRM, GNAQ, TMEM181, GNLY, SLCO4C1, ST8SIA1, SYNE1, SNTB1, CLEC2B, MYO1F, APOBEC3G, ANXA1, PARP8, IRF1, NHSL2, AP1S2, PTPRJ, SERF2, ADCY9, SYTL2, APOBEC3H, KAT2B, CD44, DENND1B, CMIP, FBXW7, DDX60, DOCK5, CACNA1B, MAF, ITGB2, CRIP1, APBB2, IL7, PRDM1, S100A4, DIAPH1, DIPK1A, CSF1, HIP1, PRR5L, PTPN22, MYL6, STK39, FKBP5, GZMB, CD52, KLRK1, FAR1, ADAM23, BHLHE40, ASCC3, MYO1G, APOBEC3C, DHRS7, SYTL3, MATK, EML4, ST8SIA4, RAP1B, LGALS3, MTMR12, GZMM, RGS9, HEG1, ARL15, DNAJC1, RORA, GAS7, GLCCI1, SAMD3, RAP1GAP2, NR3C1, DAPK2, ANKRD44, TMEM154, MBP, TBX21, ZBTB38, TNFRSF18, PPP2R2B, QTMAN, SRGN, KLF3, PRKCA, S100A11, RUNX3, FNBP1, JAKMIP2

Column: 12974_2025_3543_MOESM9_ESM.xlsx-Cytotoxic-gene
Genes (439): ARL15, TSPO, ADCY9, ST8SIA1, HCST, TMSB4X, PLEKHG3, MARK3, NHSL2, DDX60, RAB4A, NEK7, CCDC167, TOX, RAP1GDS1, PLCG2, AIM2, PITPNC1, DBI, TNFSF12, ARHGAP25, RASSF1, PPP1R12A, MXD4, PPP3CA, ZBTB38, RPS6KA1, OPTN, IL18, ACTN4, SLFN5, AGPS, PSMB9, TNFRSF18, CRY1, FBXW7, CCND2, CMA1, APOBEC3H, BIN2, UCP2, CD52, STK10, CD48, RGS19, APC, ATP2B4, DOCK5, ITM2A, SNTB1, GZMB, HERC1, FNDC3B, GK5, MYO1F, CA5B, ATXN1, PYCARD, ATXN7L1, PLEK, INPP5D, MYO1G, SASH3, SLAMF6, ARPC1B, ANXA2, LCK, FAM53B, CORO1A, TAGLN2, TANK, SLC25A42, NBEAL2, TBPL1, SRM, ZNF292, SYT11, LLGL2, S100A4, LRRFIP1, ZEB2, BST2, ARID5B, CTSS, SH2D2A, ITCH, SRGAP2, JAKMIP2, VPS13C, ZYX, HPSE, GFI1, TMEM50A, GLRX, IRF1, OSTF1, DNAJB14, SH3BGRL3, RNPEPL1, CNST, RAPGEF1, EFHD2, LAMP1, FLNA, GNA13, CERKL, CLINT1, SLC4A7, TBC1D10C, APOBEC3G, EMB, CHST12, ST3GAL1, DSTN, CAP1, ATP5MJ, TSPAN14, LRRC8C, CLEC2B, DOCK2, TRPC4AP, BHLHE40, GZMM, SERF2, IKZF3, TMTC2, CD3D, PARP15, MYL6, PDE3B, SH3BP5, RHOC, JAKMIP1, TC2N, GNAQ, KLRF1, KLRD1, ISCA1, LCP1, RABGAP1L, CD74, CPD, RAB27A, HOPX, CEP78, USP28, ABCB10, RGS9, TPM3, RORA, TRPS1, RUNX3, ABRACL, MATK, APOBEC3C, CTSA, IL2RG, MAP4K5, SPN, GNAI3, CLEC2D, PARP8, MADD, LFNG, MAP4K1, RNF149, PRR13, PTPRCAP, FAM13A, PSMA5, PLAAT3, IDS, CEBPB, CLEC12A, PTPRJ, ARHGEF3, PFN1, DIAPH1, NCK1, AKNA, PICALM, NFAT5, SYNE1, FKBP1A, HLCS, RRAS2, PIK3R5, CD6, KLRG1, MARCHF2, MBP, CD53, TBCB, RNF144A, ARPC2, CD58, COX8A, XPO6, PPP1R18, RABAC1, HIP1, KLRK1, PXN, FNBP1, CALM1, TESC, FAR1, CISD3, IL15, PDZD8, VPS8, SP100, IFI27L2, SETBP1, ALOX5AP, SLCO3A1, MAPK1, PRR5, TMEM106A, ABHD17A, ARHGAP30, MAPRE2, GZMH, BRD7, NKG7, MTMR12, CLECL1, CD3G, OXSR1, UCKL1, MYL12B, LDAH, COMT, LPP, ANKRD44, TMEM154, CD84, CBLB, GALNT3, TSEN54, PPP2R2B, ARPC3, KLF12, NCOA2, RAP1B, LPIN1, EML4, OSBPL7, TNFRSF1B, TMEM181, PTPN22, ACTR3, ADAM23, CYRIA, AHNAK, SIRT2, SSBP4, RAB37, FOXN2, ANXA6, PRF1, SOS1, SNTB2, AP1S2, MSN, EFCC1, ADGRG1, EMP3, UBE2V1, DYNLT1, FXYD5, HACD4, ELOB, ENPP4, INPP4A, BMAL1, CAPZA1, RAP1GAP2, ANXA1, MSH3, SPATA13, SLA2, ST8SIA4, CAPN2, KLF3, HCLS1, TMEM59, GAB3, MAF, CEMIP2, TPST2, DNAI3, TGFBR3, SGMS1, S100A11, GDE1, NFATC3, CST7, ATP2B1, AUH, PRKCH, MAP2K2, SORL1, GRK5, SEMA4D, SLAMF7, SAMD3, SYTL2, COP1, BMP2K, CAPZB, STX4, GOLIM4, TSPAN32, SRGN, HBA1, SKAP1, TNFSF4, QTMAN, ARAP2, FAS, MAP4, ETFB, SLC25A4, PRR5L, GMIP, POM121C, MCOLN2, RAPGEF2, BLOC1S1, CSF1, GLCCI1, BLVRB, ABHD17B, LSP1, TGFB1, B2M, DHRS7, CD4, CDK2AP2, EPS15, ITGA4, SELENOW, SRI, RAC2, SLCO4C1, AP2M1, KLRB1, IFI16, KIF3A, ORAI1, NLRC5, ECH1, PTPRC, SELENOT, CD226, VRK2, ISG20, RALGDS, RAB24, DENND1B, OAZ1, ARPC4, TSPAN2, ATF7IP, CCL5, DNAJC1, FKBP5, TPD52, MAP2K6, FGFBP2, NR3C1, AKAP13, VPS13B, REEP5, SRPK2, SEPTIN11, KAT6B, TAOK3, GLIPR2, PNPLA6, ADIPOR2, CASP10, ARRB2, CX3CR1, SERPINA1, IL7, RASGEF1A, GSTK1, PSMB8, GLIPR1, DUSP18, CLIC5, TBX21, IL10RB, MOB2, RASGRP1, FRY, ADCY7, DYNLL1, PCSK7, TLN1, CD2, DAPK2, TTC3, SYTL3, PRDM1, CACNA1B, ZFYVE28, LGALS3, PTDSS1, RASAL3, ETS1, GNLY, STK39, KIAA0040, CLN3, SLC11A1, ZBP1, POLD4, CRIP1, BABAM2, HEG1, SLC35D2, S100A10, SH3KBP1, SKAP2, KAT2B, ITGB2, MTPN, ITGAL, GPR141, IQGAP2, PRKCA, STAT4, AGPAT4, CCDC12, NT5DC1, PAFAH2

Column: 12974_2025_3543_MOESM9_ESM.xlsx-EM_or_TRM-gene
Genes (211): KMT2E, GRAMD1B, ARHGAP10, UBE2S, USP36, YPEL5, AHI1, JARID2, RBFOX3, SERPINB9, RAB8B, TM9SF3, RAB11FIP1, ARF4, IFRD1, PPP1R15A, EXT1, FOSB, KDM6A, PIK3AP1, HSPH1, NFKB1, RLF, MAPK6, RASGEF1B, ANKRD11, EML4, ACSL1, CCNL1, FBXW7, PSME4, MGAT5, AGO2, EED, SIK1, GOLGA4, STX3, SPAG9, EIF4G2, ADGRE5, CSRNP1, KLF6, CHD2, SERTAD1, PRRC2C, ICOS, BHLHE40, NFKBIZ, GATA3, RGS1, TFRC, ARHGAP26, FAM107B, DHX9, BCL2L11, ZSWIM6, PPP1R16B, SPTY2D1, HNRNPLL, GALNT3, RBM39, ELL, CD83, PTMS, JAK1, FOSL2, SUCO, RAP1B, CHST11, TNFAIP3, RGCC, ARIH1, HSPA5, GNA13, GADD45B, NFKBIA, IFI27, USP9X, NR4A3, SLC45A4, TTC39C, RYBP, ZFAND5, CHN2, VIM, HIVEP1, GATAD2A, FRMD4B, MAP2K3, NDFIP1, ELL2, ATXN7, TUBA4A, ID2, HERPUD1, VAV3, ZFP36, CPD, YWHAZ, JMJD1C, CD69, EHD4, DDX3X, CCDC97, PREX1, EZR, IRAK2, LMNA, ATP1B3, ZRANB1, BTG2, TOB1, SLC2A3, FOS, PER1, BRD2, DENND3, GALM, CMIP, TENT5C, PDE4B, SRGN, ARHGAP17, TSC22D2, IL12RB2, KDM6B, N4BP1, BICDL1, ARL5B, MPZL3, SLC66A2, DUSP1, SUSD6, DUSP10, GAS7, SH3KBP1, NUFIP1, RNF19B, SKI, SMCHD1, ARAP2, SIK3, JUND, INPP5D, IFFO2, IER5, MTHFD1L, NAMPT, RUNX2, PICALM, NIBAN1, PRDX6, DNAJC1, DUSP2, GAB2, PNPLA8, ACTN4, PABPC1, ZSWIM4, IER2, RGS3, NEDD4L, LDLR, SLC7A5, ZFP36L2, DUSP5, WDR47, ABHD6, PMAIP1, ITGA1, ISG15, GZMK, SLC6A6, MYO1D, NUP98, TNFRSF1B, GPR65, DOCK9, LPXN, NR4A2, AHR, ALCAM, DENND4A, KIRREL3, SARAF, HNRNPC, ETF1, RPS15A, GPBP1, TOP1, BCL2A1, SMAD7, RNF2, CD44, MEF2D, DNAJB6, VPS37B, TIPARP, GLUD1, NUFIP2, CNOT2, STAT4, GNG2, REL, RBPJ, ATP1A1, CDK17, IFI6, SQSTM1, MED26, TGFB1

Column: 12974_2025_3543_MOESM9_ESM.xlsx-Naive-gene
Genes (409): PYM1, CCNI, KLF7, S1PR1, RPSA, RPL15, RPL7, SEC62, SETD1B, TNFAIP8, PDK1, RCAN3, DYRK2, ARID1B, RPS4Y1, WWP1, TNFRSF25, CHURC1, EIF4B, TLE5, NCOA7, MAML3, TRIB2, ADSL, CISH, RPL13A, RPIA, FARS2, CCND3, RPS23, CFP, TRAF3IP3, TBC1D5, CYSLTR1, RPS20, RPL14, RPL24, PLEKHG1, TMEM243, NACA, RPL10A, RPL36, CD55, ZEB1, PNRC1, RPL41, RSBN1, SLC12A6, TMIGD2, FAM162A, TSHZ2, OXR1, MAP3K1, WDFY2, TMEM204, DTNBP1, RGS14, RPS21, MAN2A1, SPOCK2, ST6GALNAC5, ZBED11, RPS19, FAU, IL7R, TANC1, STK24, GARRE1, ZFYVE9, RPL30, MIF, SENP7, AIG1, TXK, FLT3LG, SBF2, BACH2, ATF7IP2, EEF1A1, ADD3, CASP12, HACE1, ACTN1, RCSD1, RPL26, RPL13, NME2, CD247, RPS3, SHLD1, JUNB, ATG4C, MCUB, RPS17, FAM117A, DIP2B, RPL19, MAML2, ASH1L, UBA52, ABLIM1, UTY, USP20, HIPK2, RPL18, RPS2, PIK3CD, SDAD1, RPS16, RPS15, ZCCHC7, NRROS, TXNIP, SAMTOR, AHCYL2, RPS5, IMMP2L, GPSM3, EIF3G, RASGRF2, EIF4A2, LIMD2, SSBP2, RPS25, RPL35, TMEM117, DNMT3A, APP, STK38, PPP1CC, DIP2C, BTF3L4, NRIP1, MRPS6, EIF3K, SNED1, SP110, AFF1, BCL11B, ZNF618, CHMP7, HMGN3, NSA2, TMEM238, CAMK4, ITGA6, BRWD1, AFF3, TAF1D, R3HDM4, EEF1D, CTSH, RPL3, CAMK2D, ST13, RPL6, SFMBT1, TLK1, MAP4K4, FUOM, MLLT3, KLHL6, EIF3M, DNM3, GYPC, RAPGEF6, HNRNPA1, SRSF5, PDCD4, YPEL3, GPR18, CUTA, TFAM, ATP5MC2, OTUD5, PFDN5, MRTFB, NR3C2, UBE2D2, NBEA, RFTN1, MYC, RPL10, IKZF1, RHOH, NOP53, MGAT4A, RPL23A, GPR183, RPL27A, SEPTIN6, PIK3IP1, APBA2, NFATC1, KLHL5, GIMAP1, ME2, CYLD, TNFSF10, RGS10, RPS4X, ITPR2, RPS4Y2, RPS14, BTG1, PRDX2, EEF1G, EEF1B2, TRIM44, AKAP17A, TNRC6C, MALT1, RPS12, NFKBIZ, HPCAL1, CHD7, GSTT1, ATM, ADAMTS6, RPL31, DPEP2, PLAC8, RPS13, RPL9, RPL22, SLC30A7, RPL5, RPL12, RPL34, RELL1, C1QBP, DGKA, DENND2D, RPL35A, AKT3, PITPNM2, INPP5A, PLCL1, GPHN, RPL23, IFNGR2, CTDSP2, RETREG1, TNFSF8, RPS7, RPL28, RPLP1, RPL38, STYX, RPS26, KLF2, RPS27A, CERS6, MMD, NPM1, INPP4B, SFRP5, RPS11, TCF7, VAMP8, GLG1, TMEM123, ATP10A, TOMM7, CRTC3, PECAM1, RSL24D1, ARHGAP15, BMPR1B, LPAR6, PATJ, RPS29, NOSIP, CRLF3, ARHGEF7, TRA2B, ERBIN, CDC14A, SELL, TMEM63A, LTB, KANSL1L, CD28, CHD3, GRAP, SINHCAF, ENO2, EPB41, BCL2, SATB1, GPR155, SLC22A23, MBNL1, RPL21, GLCE, LDLRAP1, PAG1, EEIG1, CA6, FGFR1OP2, RBPMS, DOCK10, PPFIBP2, FCMR, RPS10, RPLP2, RPL37A, CYTH1, HERC3, ST6GAL1, RPL29, RPL4, CAPG, GTF2E2, EVA1C, IPCEF1, RPS27, CYB5A, TPT1, MARCHF3, UBE2E2, UBAC2, MXI1, RBIS, TMEM131L, COMMD6, ITM2B, GTF2I, RASSF3, NCOA3, RPS9, ERC1, IL6R, SRSF11, RPL39, RPL8, TMC8, RFLNB, KLF13, RPL36AL, EIF3E, SNX9, DDT, TIAM1, SCMH1, RPL17, RPL37, SF1, PPP1R2, STK4, RACK1, SEPTIN1, MYCBP2, MDFIC, RPL27, SUSD3, FAM117B, THYN1, UBALD2, TNRC6B, EEA1, RPS24, PRAG1, RPL7A, ADAMTS17, HDAC7, SNX29, SPTBN1, ANKZF1, STRBP, CCDC91, MTIF3, PGK1, RPL22L1, PNISR, BIRC3, KRAS, TRMT112, LDLRAD4, ICAM2, RPL11, RPS28, TOMM20, FOXP1, IL6ST, KCNQ5, LEF1, TESPA1, EIF3H, COTL1, HDAC2, RPL32, AFG2A, ARHGEF18, RNF138, ANKH, PCED1B, BTF3, RALGPS2, AOPEP, CD7, RPS8, RPLP0, SMDT1, SIPA1L1, RBMS1, RPS18, PCNX2, GIMAP7
